Gene lists read by software from the paper's tables and supplementary files (Rummagene). Names were converted to human gene symbols, whatever the organism studied; row order is not kept.

Genes (255): TBK1, LTB, IL4R, S100A13, CD4, HLA-B, TNFRSF1A, SDC2, GMFG, MAPK1, NFAT5, LYZ, PSMC1, HLA-E, MET, IL13RA1, MAPT, PAEP, ITGAL, IKBKE, PLAU, HLA-DQB1, C3, TNFSF9, TNFAIP3, HLA-DOA, IRF1, CASP3, TFRC, HCK, CYSLTR2, CD79A, TAP1, CARD11, NRTN, TAP2, VEGFB, NFATC4, IFNAR1, HLA-DMB, PSMB8, CANX, CYLD, NCOR2, HSPA5, CD14, LHB, PLXND1, CSF2RA, PLAAT4, ABCC4, PLXNB1, NR2F2, CRLF3, CCL2, IL10RA, BST2, APOBEC3G, TYROBP, CXCL16, ISG15, PPP3CC, CYBB, IL16, TNFRSF19, HLA-A, AP3B1, VAV2, HLA-DRB5, CTSS, TANK, CD209, ERAP1, TNFRSF14, CTF1, PSMC2, NR3C1, GBP2, CD74, HLA-DQA2, IFITM1, CLEC11A, NAMPT, C3AR1, BCL10, CD79B, IFNGR1, DUOX1, EBI3, FCER1G, SEMA6A, CMKLR1, ITGAV, UBXN1, GNAI1, PTN, PSMC6, CCL3, ITGB2, HLA-DQA1, MMP9, TAPBPL, FAS, LIMS1, NFKB1, HDAC1, ADA2, CXCR3, HLA-DMA, LTBP1, IRF5, KRAS, EED, CD3E, RIGI, CHUK, LYN, TNFRSF12A, MR1, BMPR1A, PDIA3, OSMR, NRAS, ANGPTL2, CCN3, PRF1, AZGP1, HLA-DRA, PPP3CB, PTPN11, ADM, RBP7, PIK3R3, STC1, SEMA7A, TNFRSF1B, CSRP1, CREB1, IL1R1, IL2RG, LRP1, SYK, OAS1, RELB, BCL3, APOM, HMGB1, JAG2, SECTM1, TGFB1, LGMN, TMSB4X, PIK3R1, S100A6, SLC40A1, CRABP2, CCR1, NR2F1, IL32, RFX5, MC1R, IREB2, PRKCA, CXCL9, TAPBP, HLA-DPB1, CXCR4, IL11RA, HSP90AA1, CDC42, PSMD14, HFE, ERAP2, FCGR3A, CD8A, EIF2AK2, UBR1, TXLNA, S100A9, CSF1, TGFBR2, PSMD7, PSME2, GAL, TRAF3, IL6ST, FGF9, RXRG, GDF11, HLA-F, PSME1, RAC2, AIMP1, HMOX1, IFNAR2, APOBEC3F, CD3D, LOC102724971, IFIH1, DLL4, SOS1, CXCL12, B2M, JAG1, KDR, PTK2, TRIM22, PLXNC1, CCL4, TYMP, CD70, HLA-C, EDNRB, HLA-DRB1, FABP5, TNFRSF21, FABP3, CCL19, IL2RB, DCK, CD320, ISG20, HLA-G, SOCS1, CSF1R, IGF2, CD48, SOCS3, SEPTIN7, JAK2, TRIM5, VGF, STAT1, S1PR1, SLC29A3, CXCL10, NCK1, NFKBIA, RABEP1, SEMA3B, IL6R, SORT1, VIM, BMPR2, PPP3CA, SEMA4D, PTPN6, HLA-DPA1, ICAM1, PTGER4, HCST, CCL5, MAP3K14, OASL, STAT3
Column: Table_4.xlsx-intersection_genes-IGHV4-39
Caption: Figure 2B . Besides, 2498 immune-related genes were downloaded from the ImmPort database ( **Supplementary Table 3**)  The intersection gene between the immune-related gene and DEGs  Click here for additional data file

Genes (1375): ROBO1, ISG20, CCR4, NPPB, RXRG, DEFA1, CXCL16, CST4, C5AR1, BECN1, TCF7L2, PTGFR, NTF4, BPHL, IL17RE, CBLC, GIPR, UBR1, BPIFB6, FGF14, GALR3, AP3B1, C5AR2, IFNLR1, TLR4, MET, IGF1R, NOX5, TPM2, KLRC2, STAT3, TEK, PSMD1, IL36G, IFNA1, IL36B, CLEC11A, IL27, GPER1, SEMA4F, FGF20, LPA, TNFRSF10D, SEMA3C, FGFR1, INSL6, DEFB107B, IL17RB, IL36RN, CDK4, NR0B1, INSL3, IL19, NCR1, PPIA, KIR2DL3, ICAM2, NR2F6, S100A10, CRLF3, PF4V1, GRP, PPARG, NCK1, ESRRB, IL36R, CD1E, PDGFC, CTSL, LILRB3, HTR3C, IL36A, DEFB4A, UCN, ACVR1C, IFNA4, TNFRSF25, TGFB2, PLAAT4, WFIKKN1, NOS2, FCGRT, LOC102723407, GMFG, FAM3B, ACTG1, MSTN, SEM1, ADIPOR1, IL18R1, SEMA3D, LOC102724971, CCL24, ADRM1, SH3BP2, AMBN, MC2R, LCN8, BMP4, TNFSF11, TNFSF9, LTA, CD8B, SEMA4D, ANGPTL6, ALB, ULBP1, KIR2DS3, TYK2, GNLY, DEFB114, CXCL11, CXCL2, SHC3, FLT1, CCL19, LRP1, PTPN6, TLR8, CGB5, IDO1, SCGB3A1, CYSLTR1, CMKLR1, TNFRSF11A, DEFB124, GREM1, HRAS, ISG15, OGN, TK2, NFKBIA, DEFB103A, TGFBR2, ITGAV, OGFR, HLA-DRB1, LCN15, MTNR1B, HLA-DPA1, VAV3, FGF4, ANGPTL4, LTBP4, IFNW1, IL17F, RNASEL, LHCGR, PAK3, NR4A3, IGF2, UBXN1, CMTM5, MAP2K2, SEPTIN7, NR0B2, CD209, MPO, RBP4, HCK, INHBE, FURIN, CRABP2, TPT1, TAP2, INHBC, ESR2, MAP2K1, S100P, NOD1, IL10RB, MSR1, GALR2, RASGRP1, MICA, DEFB135, FAM3D, VCAM1, PTGDR, CXCR3, PIK3CG, GCGR, CMTM7, ARRB1, CCL11, ARG2, DEFB106B, IL15RA, NFYC, FGF9, STC2, DEFB132, BTC, GDF7, CSH2, TIE1, IFI30, XCL2, NCOR2, ELN, HRG, TLR7, NFATC1, PRKCB, SSTR5, TRIM27, TXK, MC3R, PSMD10, CX3CL1, TCHHL1, MAPK14, CXCL9, CGB7, XCL1, PLCG1, RXRB, KCNH2, ERAP2, NRG4, INSL5, PIK3R3, IL17A, NOX3, RAC3, APOBEC3F, KIR2DS5, PLXNC1, PGLYRP3, GHRL, OXTR, PENK, CXCR1, PLAU, TRIM22, CCR5, NR1H2, S100A1, PGLYRP1, DAXX, PPBP, HLA-E, NR1H4, PDGFRL, APOBEC3A, GNAI1, BPIFB2, CCL3L1, CD74, IFNGR1, SEMA6B, ANGPTL7, IFITM1, LEFTY1, CMTM4, PLCG2, HSP90AA1, FGF1, IL6ST, FGFR2, GMFB, IL32, MLNR, NFATC3, ECD, RASGRP3, FGF3, BACH2, LTBR, IL9, S100A7A, CGA, PRL, MAP3K14, TAFA3, AEN, FGF7, LEAP2, OPRD1, MAPT, GRB2, S100B, GLP2R, HLA-A, SEMA5A, TANK, PF4, PLXNA4, FSHR, BMP8A, APOH, NR2E3, BLNK, PGLYRP2, CMTM2, S100A2, SERPINA3, CYBB, FGF2, TSLP, GPR17, MPL, PSME3, BMP5, FOS, SFTPA2, CCL27, PTK2, CARD11, BCL10, TAFA2, C8G, IL24, DHX58, CCL4L2, SLC29A3, GHSR, TMSB10, KLRK1, FGF23, NDP, SEMA4A, IGL, DEFB116, MX2, IL9R, KIR2DS1, FPR1, INS-IGF2, TNFSF13, IL2RG, ACTA1, SST, NFKBIB, FABP12, DEFA1B, HLA-DQA1, ZYX, PAEP, APLNR, IFNAR2, NOD2, TNFRSF21, RLN2, BMPR2, PTH2, CXCL8, INSL4, MAPK1, CHUK, SEMA6A, RNASE3, AQP9, IL1RAP, DCD, CAMP, TNFSF15, OSGIN1, HDGF, TRHR, FASLG, PROK2, HTR3D, IL3RA, VIM, VDR, CDC42, BPIFA2, EED, DLL4, ARTN, ROBO3, TNFRSF10B, PSMC6, CSRP1, S100A14, HTN3, NR3C1, POMC, HLA-B, ACVRL1, OASL, LEFTY2, PRKCG, SDC2, FABP5, CXCL5, PI3, CCL7, MTNR1A, CX3CR1, PLTP, PSMC3, HSPA5, CTSG, WNT5A, PI15, S100A7, PRDX2, IL31RA, PNOC, PSMD8, SPP1, TNFRSF19, EDN3, ACVR2B, CSF2RB, NR1I3, KLRC3, CCL18, PDGFD, TMSB15B, EDNRB, CTSS, AMH, PTGS2, CCL23, ANGPT4, TNFRSF13C, MMP12, DEFB128, NR3C2, PPARD, STAT1, PDIA3, ELAVL1, TGFBR1, CD48, TMSB4X, IL4R, TSHR, RABEP1, S1PR1, BMP1, HLA-DPB1, PDGFRB, NR1D1, PIK3R5, AKT2, ITGAL, GDF5, TNFRSF18, SLC22A17, NMB, IL17D, TAPBP, JUND, NRG2, SEMA3G, AR, TNFSF8, HLA-C, SH2D1A, IL2RA, NFKBIE, SOCS3, VIPR1, SEMA5B, UCN3, FCN2, RAF1, NRAS, NPR1, BMPR1B, WFDC2, CSH1, IFNA6, AZU1, HNF4G, RELB, NR1I2, CCL26, BMP7, S1PR2, LCN12, TNFRSF9, RAET1G, LMBR1L, TRIM5, IL5, PDYN, NR2F2, AGTR1, SEMG2, RNASE7, DCK, ACVR1B, PIK3CB, PTH1R, ADAR, FABP3, CGB8, NRTN, FSHB, NODAL, CSF3, CRIPTO, SH2D1B, AGT, IFNA13, AGER, TNFRSF1A, ADRB2, NFKB1, FABP2, MYDGF, CD72, PRTN3, NOX4, ADA2, CGB3, GDNF, HDGFL3, BMP6, DEFB136, RELA, NRG1, NFKBIZ, ANGPTL1, CCR1, NENF, CCL1, MICB, S100A3, PLA2G2A, IL17RD, PDIA2, HTR3B, FLT3LG, SP1, AVPR2, NGF, DEFB127, IL38, RHOA, INHBB, IL17RC, GNRH1, CRHR1, NDRG1, NEO1, IL22, KIR2DS4, HBEGF, SLC40A1, CCN2, NEDD4, UTS2, ACKR3, CDNF, CNTFR, SSTR2, KDR, MIF, LAT, GZMB, PROK1, OPRM1, BMP8B, LALBA, HFE, GKN1, IL3, CXCL12, INS, PDK1, CRIM1, SEMA3B, IL7, GFAP, TMPRSS6, PAK5, NCK2, SEMA3E, TNFSF14, PGC, BMP15, IL2, ANGPT1, HMOX1, FAS, CLDN4, IL31, IL25, PSMD13, XCR1, IFNA7, DEFA3, TACR1, PLAUR, NR4A2, SHC2, IFNL2, DUOX1, TG, PSME1, IL12B, PSMC5, TLR1, RIGI, PTPN11, DEFB129, BST2, LCN10, NFAT5, PLXNB2, TNFRSF11B, AVP, GSK3B, NFYA, BPI, SCT, PSMC2, ROBO2, GNRH2, FGF22, NPPA, CMTM8, CTF1, MIA, CCL13, TNFSF13B, IFNA14, CGB1, DEFB134, R3HDML, CRABP1, FGFR3, DEFA6, NPPC, SOS1, QRFP, ELANE, PLXNB3, FGF16, BCL3, CXCL1, GHR, CCR6, MR1, FGF18, HJV, IFNGR2, IL2RB, PPY, DES, NPFF, MBL2, OSM, RXFP3, CD3D, LIFR, AHNAK, DEFB108B, HLA-DQB1, FGF17, RBP7, IFNE, GAL, IL23R, GDF15, RXRA, BPIFA3, ITK, RFX5, LTB, HSPA2, ARAF, IGF2R, RAET1L, ITGB2, PROCR, BRD8, HMGB1, SLC10A2, IL13RA1, ANGPTL2, SEMA6C, CCR10, BPIFB1, CD28, TLR2, HSPA1A, HGF, ACO1, HSPA8, RORC, PMCH, BDNF, OAS1, CBLB, AGTR2, SPAG11A, PLXNB1, TYROBP, PRF1, SERPIND1, TAPBPL, NOS1, ESR1, F2R, PSMC4, ESRRG, REG1A, APOBEC3H, ANGPTL3, JAG1, JAK2, SAA1, IL15, PCSK2, CETP, IL34, DEFB131A, LEP, CXCL6, TYMP, IL20RA, CD3E, CD244, SBDS, KIR2DL2, S100A9, MUC4, GNRHR, PGF, NFYB, SDC3, CSF2, IL13RA2, HDAC1, PAK1, CRP, PLXNA1, IKBKB, ADCYAP1R1, FCGR2B, FGF13, SPINK5, CSF3R, CD8A, INPP5D, DEFB105A, AKT3, C3, IFNL1, MAVS, PDF, DUOX2, IL5RA, NRP2, CD4, NGFR, TKFC, S100A6, AVPR1A, TNF, TNFAIP3, HLA-F, CMA1, CRLF2, LYN, EREG, GIP, TMSB4Y, BMP2, TNFRSF8, CCL3L3, GHRH, IL12RB1, CCR9, GDF1, GCG, IFNA16, LGMN, IRF7, KNG1, KIR2DL4, FGF10, SYK, SCTR, SEMG1, CCL14, LTBP3, IL1RN, IGH, EPPIN, CD86, DEFB4B, KRAS, PRKCQ, PTGER1, FLT4, PTX3, GPI, SEMA4B, ADIPOQ, MMP9, HLA-DRB3, ZC3HAV1, ILK, FABP9, PTGDR2, VAV2, DEFB112, KIR2DL5A, LRSAM1, LYZ, CSPG5, SECTM1, SORT1, HTR1A, GRK2, CD3G, OPRL1, C3AR1, GREM2, VGF, RARA, PTGER2, AZGP1, PMP2, CCL28, KIR3DL3, LGR4, CD79A, COLEC12, IL17B, HNF4A, KIR3DL1, GLP1R, CD1C, SHC1, CXCR2, AIMP1, PPP3R2, CKLF, EDNRA, IFNA21, TNFRSF10A, ACKR4, NCR3, PRLR, RAC2, CDH1, COLEC10, SFTPD, KITLG, GUCA2A, THPO, SLPI, SFTPA1, TGFB1, HSPA1L, DEFB125, KL, PPP3CA, KLRC1, CCL21, LCK, CMTM6, PAK2, CD1A, STC1, BIRC5, PGLYRP4, PPP3CB, CD40, CCL20, BRAF, GRAP2, DDX17, ULBP3, EPGN, DEFB119, TRPC4AP, CASP3, PPP4C, RFXAP, UCN2, AMHR2, CXCR6, CREB1, DEFB107A, PLSCR1, FGF6, PDGFA, GRN, SHC4, PPP3R1, IL7R, SOD1, LCN6, TMSB15A, LCP2, GDF10, HSPA1B, PAK4, SDC1, LIMS1, CALR, RLN3, FLT3, TUBB3, TNFRSF10C, UTS2B, CCR8, CBL, SLURP1, S100A11, MDK, OBP2A, EIF2AK2, CHGB, EGFR, CSF1R, CCL15, PTPRC, TXLNA, ENDOU, ANGPTL5, INHA, PLXNA3, SOCS1, TNFRSF1B, KLRC4, SSTR1, DEFB131B, CSF2RA, MASP2, SCG2, HLA-DOA, IL4, RFXANK, IL18, APOBEC3G, PROC, HLA-DOB, LTB4R2, CIITA, PTK2B, PYY, ESRRA, DEFB106A, FGF5, DMBT1, HAMP, HLA-DQA2, HLA-DRA, IL22RA1, MLN, GBP2, IL27RA, VEGFD, PSMD6, RNASE2, TBK1, TAC1, LIF, PIK3R1, RBP5, RETN, HSPA6, PSMB8, VEGFB, ISG20L2, CCL2, DEFB113, PPARA, PPP3CC, MX1, IL11RA, DEFB104B, TNFRSF4, DEFB110, OSMR, OPRK1, EDN1, SLIT1, BTK, NPR3, STAB2, FGR, ERAP1, IFNA5, CRHR2, NFATC2, CD70, IL33R, PRLH, DEFB1, BPIFC, TGFBR3, ICOS, THBS1, CD320, DEFB115, IFIH1, CCN1, CXCL3, DKK1, PSMD4, CD1B, TNC, CSK, IL12RB2, CYSLTR2, CHIT1, ADIPOR2, CD1D, GDF3, LCN9, IL6, IFNA17, NTS, TINAGL1, NR1H3, MC1R, DEFB104A, CCN3, KLRD1, TRH, SDC4, NMBR, RARB, FGF12, DEFB121, DEFB130B, NR2C1, S100Z, BPIFB4, IL20, ENG, RSAD2, RORB, PDCD1, TFR2, INSR, RXFP1, CCL4, GDF6, IKBKE, C5, IL21R, TEC, CD81, FABP7, CCL4L1, LCNL1, CCL16, LGR6, IL17RA, NR2F1, FCGR3B, HTR3E, RBP2, SAA2, LTBP1, NOX1, CACYBP, IFNB1, ORM1, PRDX1, ECPAS, CXCR4, ADM2, IRF1, MAP3K8, RETNLB, CMTM1, CD22, OLR1, SEMA3A, PIK3R2, CD40LG, PTGER4, CXCL17, DEFB103B, APOD, ULBP2, NAMPT, LTB4R, EBI3, PML, IL21, CYLD, ORM2, ZC3HAV1L, PTN, RLN1, PAK6, RXFP2, IKBKG, LACRT, FABP6, GPR33, HLA-DRB4, NRP1, MCHR1, APLN, MANF, EGF, VIPR2, KIR2DL1, FGA, CHP1, DEFB118, FYN, MCHR2, VIP, SEMA3F, CCR3, CXCL13, RAC1, MAPK3, BMPR1A, HTR3A, CCR7, S100A5, ACVR2A, TNFRSF17, MALT1, UNC93B1, PTGDS, PRLHR, PDGFRA, TNFSF18, TNFSF12, JAG2, CCL8, IL22RA2, INHBA, TNFSF10, TOR2A, CD247, CD19, TNFRSF14, HCST, IL6R, CGB2, ADM, PTH, GDF11, CCRL2, CXCL10, FCER1G, TAFA4, PCSK1, IL1R1, IAPP, NR2C2, S100A16, JUN, IFNA10, TSHB, IL16, AREG, NTF3, HLA-G, SEMA4G, LANCL1, TNFRSF13B, NCR2, SKIC2, PSMD5, NR6A1, PDGFB, CALCR, PIK3CA, CTLA4, HTN1, APOBEC3C, PGRMC2, CR2, SOS2, GPHA2, GAST, SRC, PSMD14, CLEC4M, JAK1, IRF9, SEMA6D, IL13, MAPK8, AMELX, IGF1, NRG3, S100A12, PSPN, CXCR5, CMTM3, CLCF1, IL12A, ANXA6, THRA, CTSB, PSME2, CER1, S100G, LMBR1, S100A13, HLA-DMA, AGRP, TGFB3, IL17C, VTN, PSMC1, TAFA5, LEPR, TAFA1, NR5A2, SEMA4C, PTGER3, SYTL1, TNFSF4, CRIPTO3, PSMD11, NLRX1, TFRC, GPHB5, GDF2, CCL25, TRAF3, DEFA5, GPR32, FGF21, IL1B, LCN1, HLA-DRB5, CTSE, DEFA4, HSPA4, BMP10, RBP1, EPOR, OBP2B, TNFRSF6B, BPIFB3, FGFR4, DEFB123, CCL22, VEGFC, IL10, TGFA, MUC5AC, IFNK, STING1, CRLF1, IFNL3, MC4R, CSHL1, OXT, UMODL1, KLKB1, NPY, IRF5, CHGA, IL1R2, IL18RAP, FIGNL2, RARG, IL26, CALCB, PIK3CD, PTAFR, IL23A, PLXND1, SEMA7A, GDF9, NR5A1, LGR5, PSMD7, CHP2, EPO, DEFB105B, NR1D2, PGR, ADRB1, ICAM1, IFNA2, LTBP2, IL37, IFNAR1, B2M, BMP3, REG3G, DEFB126, IL20RB, CRH, SLIT2, SLC11A1, APOM, BID, ZAP70, PTH2R, ACKR1, NFATC4, PSMD3, CCK, THRB, OSTN, HSP90AB1, TLR3, LHB, LECT2, FPR2, CANX, MARCO, RAET1E, A2M, CXCL14, CCL3, CALCRL, FGF8, GH2, CCL5, IRF3, IL1A, VEGFA, RABEP2, KIR3DL2, CSF1, CD14, NR2E1, LBP, AVPR1B, FGF11, NUDT6, S100A8, ACKR2, CELA1, HLA-DMB, LCN2, CALCA, FCGR3A, CAT, DEFB130A, ANOS1, RORA, GH1, PRKCA, PLXNA2, TAP1, IL10RA, LTF, CORT, CNTF, FABP4, EDN2, PSMD2, IL33, VAV1, IREB2, SPAG11B, CD79B, BPIFA1, IGK, F2RL1, AKT1, ESM1, FAM3C, FGF19, IFNG, IFNA8, PTHLH, IL11, CCL17, TNFRSF12A, FGFRL1, MASP1, GHRHR, GALP, NR4A1, ABCC4
Column: Table_3.xlsx-Immune_Gene_List_from_Immport-Symbol
Caption: Immune-related genes list from Import database  Click here for additional data file

Genes (317): EPAS1, MYH11, SMAD3, TET2, PHF8, SOX4, RFX2, MITF, RXRA, DYRK1A, PPARG, RUNX1T1, BACH1, HOXA9, BRD2, VDR, RFX5, ARID3A, SIRT6, NRF1, FOXP3, RBP2, CEBPB, NR2F1, RELA, PAX5, BCL3, CTNNB1, TP73, CDK7, MAZ, SMARCA4, THAP11, AR, KDM1A, JUND, FOSL2, FOXP1, E2F1, NR4A1, CBX8, TRIM28, NIPBL, USF2, LYL1, SP2, SREBF2, KDM2B, PAX6, SF1, SETDB1, POLR3A, EGR1, CHD1, EMX1, LMNA, FOS, PML, PDX1, BCL11A, GTF2B, SOX9, ARNT, CDK8, CDK2, MECP2, VEZF1, GATAD1, SPIB, SIN3A, EBF1, SOX17, SMARCC1, HNF4G, ELL2, LMO2, BATF, GRHL2, NR1H2, FOXA2, KDM5B, MAX, MED12, ATF7, GATA3, TCF21, MEF2A, CBX2, ATF3, HDAC3, SMC3, ESRRA, CENPA, SMARCC2, LEF1, EGR2, RB1, CHD7, SFPQ, TBL1XR1, POLR2B, PRDM1, POLR3D, BHLHE40, SUPT5H, HSF1, E2F4, CEBPA, E2F6, XBP1, ELK4, TEAD4, XRN2, CDX2, STAT1, WDR5, TCF7L1, FOXO3, NANOG, MAFK, YAP1, USF1, CIITA, RBL2, MBD2, STAT5A, KAT5, E2F7, STAT5B, GTF2I, RARA, NOTCH1, ETS1, CREBBP, TFAP2C, HDAC1, PRKDC, NFATC1, ZBTB33, TCF12, ATF2, EPOP, PAF1, KDM5A, SCML2, TP63, LHX2, MBD3, FOXM1, NR2F2, SALL4, HDAC6, TERF2, SRC, NFIC, NR2C2, SUMO2, HOXC11, HOXC9, STAT3, TTF2, SMAD1, IRF3, JUN, KDM4C, ASH2L, SREBF1, ATF4, PBX3, EZH2, ELF1, TAF1, POU2F1, SNAPC2, KLF4, FOSL1, NFYB, ASCL1, ERG, RCOR1, KDM6B, CBX7, FOXK1, BMI1, HNF4A, BCL6, RING1, BRF1, KLF5, GATA4, EHF, BRD1, ELK1, GATA2, TERF1, MAF, TAT, FOXA1, GABPA, KAT2B, ERCC6, NR5A2, TBP, ESR1, AFF4, DNMT1, TCF7, EZH1, SPDEF, BRF2, HNF1B, IRF4, RBPJ, SMAD4, CDK9, KDM3A, SFMBT1, CBFB, TEAD1, SOX2, E2F3, PBX1, HIRA, GATA6, SRF, BACH2, EP400, NCOR2, JMJD1C, HSF2, CBX3, NSD2, BRCA1, ZBTB17, PPARD, LMNB1, FOXO1, BRD3, TCF7L2, GREB1, CUX1, MEF2C, RNF2, LIN9, MXI1, HCFC1, SMAD2, RARG, NCAPG, HEY1, BMAL1, SMC1A, TP53, CHD8, SNAPC4, DNMT3A, SUMO1, WWTR1, RYBP, RAG1, STAT6, MAFF, NFYA, ELF5, UBTF, JMJD6, BDP1, JUNB, SIX5, RXRG, SSRP1, POU5F1, ATF1, NFE2, IKZF1, TFAP2A, MYBL2, STAT2, HIF1A, EPO, EHMT2, RBBP5, POLR3G, INTS11, FLI1, H2AX, SNAI2, FOXP2, JARID2, IRF5, STAT4, HOXB13, MEIS1, EOMES, NR3C1, CBX5, MYC, HOXB7, TAL1, SAP30, MYB, RUNX1, EED, KLF11, GTF2F1, BRD4, HDAC2, PIAS1, CHD2, OGT, PAX3, ETV1, YY1, IRF1, KDM5C, SMARCB1, MEF2B
Column: Table_5.xlsx-TFs-ADNP
Caption: ImmPort database, 316 genes were identified in both gene sets ( Figure 2D , **Supplementary Table 4**)  The transcription factors list  Click here for additional data file

Paper: PMC9922847
